Paper: PMC6947321
Gene lists read by software from the paper's tables and supplementary files (Rummagene). Names were converted to human gene symbols, whatever the organism studied; row order is not kept.

Column: materials-12-04129.nxml--Key_Enabling_Technologies
Caption: calculate the mean rating, the weights using Equation (1) and the results shown in **Table 5**  Mean rating and weight of each KET studiedMean RatingK1K2K3K4K5K6K7K8K9K10K11K12
Genes (7): KRT1 KRT10 KRT3 KRT4 KRT5 KRT7 KRT9
